Gene lists read by software from the paper's tables and supplementary files (Rummagene). Names were converted to human gene symbols, whatever the organism studied; row order is not kept.

Genes (336): ATP10D CYP1A2 AKR1A1 ATP8A1 STAR UCP1 NR1H4 MB SREBF1 BDNF PSAP ACAD8 SCP2 HADHB ABCA1 PLD2 PPARA CAV1 SOAT1 RBP4 HBB PEBP4 CLC APOE TLR4 PRKAA1 PLD4 PLCD3 LPCAT3 ATP11C SERPINA1 PLA2G6 MVK APOA5 PIK3CA GLUL SGMS2 PLSCR1 ALPP ABCG8 TH CPT1A PITPNM2 TP53 PLA2G15 BMP6 ABCC8 SOAT2 LYPLA2 ALOX5 HADHA CD36 IGF1 ALPL NR1H3 PRKAB1 PLSCR2 AHCY ACADL PC BCHE BCL2 SREBF2 CYP7A1 PLD6 INS SERPINE1 LPL FABP2 LCAT APOA2 CBS TTR SCARB1 PPARG TNF CYB5A CUBN POMC GNMT ATP7A ALB PLA2G2D GAA F9 MTR CHPT1 CRP ALOX12 XDH MTOR MPO NFE2L2 SPTB NQO1 GM2A ACADVL CNR1 ABCB4 PLA2G2C GOT2 LPIN1 TCF7L2 CHKB NPY SLC22A5 GPT PLA2G4F CHKA APOC1 LRPPRC AGK FTO SLC4A1 AKT1 PTEN ATP8B3 PLA2G12A F5 CYP11A1 APP TYMS CYP19A1 MECP2 PLA2G4A CEL ATP8B2 CEPT1 SNCA CETP PTGS2 TKFC PLA2G2F PEMT GLS SFTPC CES1 IL10 IL6 INSR PLA2G4E GLUD1 SLC25A4 PRKCA CYCS MAT1A PNPLA2 LIPG APOA4 GLB1 ACACA TGFB1 MAPK1 PLA2G2A PLD1 HEXA ABCG1 PCYT1A TFRC HNF4A FADS2 ATP7B PLCB1 FADS3 TF PLA2G12B TAFAZZIN ACAA1 PNPLA3 LIPC NAMPT ABCG5 LPCAT1 GCKR GHRL MC4R GH1 DGAT1 PCTP BHMT NEU1 SCD TCN2 LRAT PLTP SLC17A5 ATP11A APOC2 PNLIP NR1H2 SGMS1 ETFDH ESR1 CCL2 PLA2G4D GGT1 PLB1 HK1 CYP21A2 DBH PNP PCSK9 NPC1 F2 LDLR ETFB APOB PEBP1 PLA2G3 MOGAT2 SLC27A5 ALDH1A2 G6PD PNPLA6 GATM PLA2G4C PCYT1B ARG2 GSR ABCB1 PON1 PCCA PDP1 CFTR DPP4 GSTP1 LIPE PITPNM3 PITPNM1 BDH1 PIK3CG LIPA PLSCR3 GBA1 LDLRAP1 LPCAT2 SFTPB ACADS ATP9A CSF2RB SMPD1 HMOX1 APOC3 PLD3 ACE ABCB11 CYP1B1 CYP27A1 POR MLXIPL ATP8B4 PRDX1 ANGPTL3 ABCG2 GAPDH FASN CYP2E1 MTHFR ACAA2 LEP CAT GK CYP2C19 ATP8B1 ATP8A2 HSD17B4 PNPLA8 NR3C1 FABP4 CP COX5A PLIN1 GPX4 SOD1 PITPNA PIK3R1 GCK PTDSS1 APOA1 HSPG2 PLA2G5 FMO3 SDHB H6PD MTTP MSR1 NOS3 PLA2G7 ASAH1 ADRB2 LEPR PLA2G4B ATP10A ACOT8 AGT NR5A1 HIF1A FADS1 ABCA3 PLA2G1B HSD3B7 CYP11B1 HMGCR SLC5A6 DNAH8 MYC IL1B BAAT AKR1B1 ATP11B PKM ACOX1 PLA2G2E NCEH1 PLA2G10 CYP3A4 FAS PLSCR5 PPARD CTH LYPLA1 HNF1A LPA ARFGAP1 DHCR7 DYRK1B ADIPOQ MTHFD1 SLC2A1 GPAM BGLAP KCNJ11 PITPNB ABHD5 FTH1 SCGB1A1
Column: 210_2026_5685_MOESM9_ESM.xlsx-Table_S3-Unnamed_2; 210_2026_5685_MOESM9_ESM.xlsx-Table_S3-Unnamed_3

Genes (50): RPL5 PPAN RAB11FIP4 FLVCR1 SNRPF RAB5C SRSF6 APOL6 SRSF7 TBC1D3D RPL13A NOP53 NUS1 ACACA PITPNB SRP54 GOLGA8O PELO PCYT1A SRP68 SERAC1 SDF2L1 BCR RPL8 INTS1 NKAP AGPAT1 PSMA5 ABL1 RPS11 RPL3 TRAPPC2L SEC23B POLR1C RILP CDC50A POLR2A RPL17 FIBCD1 POLR1D CEBPZ CHEK1 STARD7 VKORC1L1 AGAP4 NOP2 SLC25A1 POLR2L PSMA6 RPL13
Column: 210_2026_5685_MOESM9_ESM.xlsx-Table_S4-Unnamed_2

Genes (9): PCYT1A PLA2G4A CHKA CHPT1 PRKAB1 ACTB CHKB PCYT1B PPARA
Column: 210_2026_5685_MOESM9_ESM.xlsx-Table_S6-Unnamed_3

Genes (280): PITPNA LPCAT1 SRP68 PPARD SDHB ATP8B4 LIPC SERPINE1 PLA2G12A CHEK1 PPAN MTHFR POLR2L CBS AGK HMGCR LPCAT2 CYP2E1 CAV1 LDLR SCP2 GOLGA8O TCN2 FTH1 PITPNM3 GOT2 HSD17B4 LPCAT3 GM2A PLB1 TFRC INTS1 HNF1A APOA2 POR FADS1 SLC27A5 PLSCR1 GLUD1 CYCS PLSCR3 PIK3CG HADHB PLA2G4B ACAA1 CEBPZ ETFDH PITPNM2 CHKA TNF CAT PEMT PLD6 ALPL LEPR MYC FASN PRKCA POLR1C ACAD8 HIF1A PLA2G4A SNRPF TCF7L2 AHCY NEU1 DPP4 GAPDH CYB5A BMP6 LYPLA2 LIPE SLC25A4 LRPPRC IL10 ALB NFE2L2 PPARG ABCB1 MSR1 PLIN1 ATP8B3 DNAH8 NAMPT PELO SERAC1 SRSF6 GPX4 ABCB4 SCD RPL13 RAB5C SREBF1 ATP10D PLA2G2C FIBCD1 DBH CLC SEC23B PLA2G4C GH1 ATP8A2 ABCG2 BDH1 TLR4 ATP8B2 PNPLA6 GSTP1 CD36 PNPLA2 PLA2G6 RAB11FIP4 NQO1 GSR ETFB PCYT1A ATP7B PLD2 ATP8A1 RPL17 COX5A SOAT1 NOP2 ACADS NOS3 PPARA ACOX1 SPTB NR1H2 BCL2 SLC17A5 GLS ALOX5 LPIN1 NR1H3 CHKB CHPT1 ABCA1 PLD4 SRP54 DGAT1 GLB1 GGT1 NOP53 PNP PLD3 PLA2G15 LIPA APOL6 PRKAB1 PTDSS1 DHCR7 MVK PSMA6 ABCA3 CYP21A2 CSF2RB TF PITPNB AKR1B1 ABHD5 H6PD FAS NPC1 GPAM ATP10A MTR SLC25A1 SGMS2 GCK RPS11 STARD7 LEP PRDX1 FADS3 PRKAA1 HMOX1 GBA1 SLC2A1 ATP11B PLA2G7 CEL ALOX12 SOD1 TYMS ABCG1 SLC22A5 ACOT8 HADHA ACAA2 CCL2 CETP VKORC1L1 PCTP CES1 CYP1B1 HSD3B7 ATP9A POLR2A FTO POLR1D SLC5A6 BGLAP ESR1 TP53 FADS2 SOAT2 POMC AGPAT1 PIK3R1 MPO LYPLA1 APP CEPT1 AKT1 ALDH1A2 LPL LDLRAP1 SERPINA1 SLC4A1 CPT1A ATP8B1 PLD1 PSAP PNPLA8 PDP1 HK1 ATP11A NCEH1 CYP27A1 GNMT DYRK1B ADRB2 SGMS1 PLTP AKR1A1 SNCA CYP11A1 SCARB1 ARFGAP1 RPL13A GHRL PTGS2 PITPNM1 F5 RPL8 BCR PIK3CA IL1B SMPD1 IL6 PLCB1 PEBP1 CTH GATM HSPG2 ASAH1 GAA NR3C1 MTOR CNR1 ACE SDF2L1 GLUL ABL1 MAPK1 INSR PCCA AGAP4 LCAT HEXA SFTPB SRSF7 PTEN ACADVL CUBN KCNJ11 MTHFD1 TRAPPC2L RPL3
Column: 210_2026_5685_MOESM9_ESM.xlsx-Table_S13-Unnamed_2; 210_2026_5685_MOESM9_ESM.xlsx-Table_S13-Unnamed_3; 210_2026_5685_MOESM9_ESM.xlsx-Table_S14-Unnamed_1; 210_2026_5685_MOESM9_ESM.xlsx-Table_S14-Unnamed_2; 210_2026_5685_MOESM9_ESM.xlsx-Table_S15-Unnamed_2; and 8 more

Genes (137): IGF1 APP BCHE CLC CD36 ASAH1 GAPDH TF GM2A F2 TTR PLA2G2A GNMT SERPINA1 SCP2 SMPD1 GPT LDLRAP1 AGT PLIN1 MSR1 TLR4 GLB1 NOS3 GGT1 LPCAT2 CRP NAMPT APOE PLB1 H6PD LPL ADIPOQ GHRL INSR CCL2 DPP4 SDF2L1 DBH SERPINE1 TNF SCGB1A1 MVK BDNF APOA4 APOA5 ACADVL PIK3CG NPY APOB CES1 GSR ACE LEP PEBP1 GATM PLSCR3 PLA2G4A PSAP PLTP CEL FABP4 APOC3 TP53 ALB ACOX1 NQO1 PLA2G1B BCL2 SDHB GSTP1 LPA PON1 PCSK9 ABL1 POR PLA2G10 POMC SNCA APOA2 HSPG2 MB PLA2G12B FASN LDLR GLUL CHKB TFRC CP PELO CAT APOC2 BCR CSF2RB MTR TGFB1 PLD3 AHCY PLA2G7 ALPP APOC1 PRKCA TCN2 APOA1 PRDX1 AKR1B1 BGLAP RILP ACAA1 CBS F5 GCKR MPO NEU1 BMP6 GAA PTEN FAS SOD1 LEPR CYB5A PLA2G15 PKM FABP2 PRKAB1 IL10 ANGPTL3 MTHFD1 PNP RBP4 AKR1A1 SLC4A1 SFTPB ARG2 PNLIP LCAT HMOX1
Column: 210_2026_5685_MOESM9_ESM.xlsx-Table_S25-Unnamed_2; 210_2026_5685_MOESM9_ESM.xlsx-Table_S26-Unnamed_2; 210_2026_5685_MOESM9_ESM.xlsx-Table_S27-Unnamed_2; 210_2026_5685_MOESM9_ESM.xlsx-Table_S29-Unnamed_2; 210_2026_5685_MOESM9_ESM.xlsx-Table_S30-Unnamed_2

Genes (136): LEPR ASAH1 SLC4A1 GHRL CEL POMC CBS ADIPOQ SCP2 PKM LEP PLTP PTEN PON1 MTHFD1 FABP4 CRP GPT APOA5 ALB PLA2G4A PLSCR3 IGF1 FAS NPY GAA NEU1 APOB BCHE TGFB1 CHKB ACADVL APOA2 DBH ACOX1 PNLIP PCSK9 DPP4 ALPP GM2A TF PLA2G1B SERPINA1 APOC3 HSPG2 ACAA1 BGLAP F5 PNP HMOX1 PLA2G12B GLB1 APOA1 AHCY CSF2RB PLA2G7 CCL2 PELO BMP6 POR ACE LPCAT2 APOE CAT LCAT PLA2G10 APOC2 PRKCA MTR MPO CP GCKR GNMT TNF GSR MB NAMPT ARG2 FASN GLUL PLD3 MVK AKR1A1 PLB1 NQO1 LDLRAP1 PEBP1 SNCA APP LPL CYB5A AKR1B1 NOS3 CD36 SERPINE1 TCN2 BCR TFRC TLR4 GSTP1 SCGB1A1 H6PD IL10 PRKAB1 PLA2G2A SDHB ANGPTL3 FABP2 PLA2G15 BDNF BCL2 LDLR MSR1 PRDX1 GATM GGT1 SOD1 PIK3CG GAPDH CLC ABL1 TP53 PSAP APOC1 RILP AGT INSR SFTPB TTR CES1 APOA4 F2 SMPD1 LPA RBP4 SDF2L1
Column: 210_2026_5685_MOESM9_ESM.xlsx-Table_S28-Unnamed_2

Paper: PMC13695594
